Paper: PMC9387337
Gene lists read by software from the paper's tables and supplementary files (Rummagene). Names were converted to human gene symbols, whatever the organism studied; row order is not kept.

Column: KADI_11_2102116.nxml--Abbreviation
Caption: correlation between ESR2 expression and adipogenic, lipid storage, and glucose transport markers in SAT (**Table 4**)  Correlation between ESR2 mRNA expression and mRNA expression of adipogenic, lipid storage, and glucose transport markers in SATGeneAdipogenesisPPARGCEBPALipogenesisLPLACACAELOVL6FASNACLYLPIN2DGAT2Fatty acid oxidationCPT1ACPT1BPDK4ADRB2LipolysisHSLATGLPKAAdipokinesADIPOQLEPGlucose transportAKT1AKT2IRS1GLUT4GLUT1
Genes (8): CPT1B, LPL, ACACA, PLIN1, FASN, CEBPA, PPARG, ADIPOQ

Column: KADI_11_2102116.nxml--Unnamed_0
Genes (22): DGAT2, SLC2A1, ELOVL6, PPARG, FASN, ACACA, IRS1, ADRB2, ACLY, PNPLA2, LIPE, AKT1, AKT2, PDK4, SLC2A4, CPT1A, CPT1B, LEP, LPL, ADIPOQ, CEBPA, LPIN2
